Source: Rummagene, which extracts columns of genes from supplementary tables. Genes are given as human symbols even where the study used another organism, and not in the table's order.

Genes (1240): LIN7C, RPS6, FAM32A, COG1, EIF3D, ACTR3, SEC62, NSUN4, MRPS18B, EEF1A1, TENT4B, EIF2B1, CNOT2, SLTM, RPLP2, YPEL5, FAF2, XYLT2, HAUS1, MED15, ANKRD49, RTF2, SHMT2, KANSL2, PPP1R10, LIN54, DNTTIP2, NUP42, CACTIN, NAA15, ADAT2, HSPA8, U2AF1, SEC13, USP48, EIF2B5, CFDP1, MED18, MVD, NUP160, ACTR10, NSRP1, TIMM10, UTP20, MCM5, RPP38, DDX21, CCT7, NAA25, SFSWAP, DTYMK, HSCB, RBM42, PGLS, CAND1, SNRPD2, TRMT61A, HAUS7, NUDC, CFAP20, SNRPA, RPL23A, PSMB6, MRPL9, TFIP11, GTF3C4, PSMD8, NUFIP1, MTREX, RPL7A, NSL1, DDI2, MRPL49, RPAP1, PSMD13, TAF5, CDCA3, WDR46, SLC51B, MRPS23, MED13, TAF6L, POLE3, MRPS28, ARIH1, ITPK1, FPGS, NOL9, ANKRD52, ORC4, RSL1D1, CWC25, NIP7, MRPL2, NUP43, ATP6V0B, PWP2, PSMA2, TMA16, TARS1, CLASRP, HBS1L, GAB2, ALG8, SMNDC1, NDUFB4, SOD1, ATAD5, JUNB, USP9X, SLC25A10, YJU2B, CPSF2, WBP4, POLR3H, WBP11, NAA50, HARS1, PCF11, MALSU1, MED8, ZMAT5, ZC3H8, UFD1, MOB4, NDOR1, SMC4, RFC5, TXNL4B, CNOT10, RPLP0, CWF19L2, DMRTC2, GNL3L, ZC3H13, CTPS1, MRPL17, LRRC41, MICOS13, RPS7, NCAPD3, RPS10, CCT3, DLST, SPC24, FANCF, SART3, MRPL52, CBLL1, AFG2B, VPS39, RNPS1, GAR1, GET4, PPAT, DDX49, CENPP, RPL11, MRGBP, MRPS33, PSMB2, METTL17, GTF2H3, SDE2, TUT1, TAF1A, GPKOW, CCT5, SCFD1, MTO1, POLR1C, PSMD1, DPH5, COMTD1, TIMM29, FDX2, PSMB7, MRPL19, MIS12, QRICH1, HCFC1R1, CIAO1, TFPT, GRSF1, IWS1, ENY2, TRAPPC1, RBM17, WDR73, PIGS, H4C1, MRPS30, NEDD1, NOPCHAP1, EIF5A, ACTR1A, TIMM13, GTF2E1, TSLIG1, LSM7, AK2, EIF3G, TADA2B, RSRC2, GON4L, IGBP1, RPL5, CARS2, EXOSC2, EIF3I, CENPM, POLR1B, DDX18, MRPL45, PRSS33, SAP18, FSAF1, NFS1, NDUFB5, EIF3J, COPS4, WDR62, OGA, TRMT5, MED30, PGK1, MED4, RPL36, TUBGCP6, KIF4A, TAF1, TTF2, GPN1, DIMT1, POLR2C, MRPL16, CUL2, PSMG2, POLR2I, RRP9, COP1, MRPS35, DLGAP5, ISCA2, EED, ZCCHC9, VARS1, CCAR1, TUBGCP3, VPS16, KIF23, RPL35, PSMD11, RPL13, FBL, WDR20, NUP93, RNPC3, RIOK1, RPL4, TONSL, PHAX, TRAPPC5, TRAPPC4, WDR7, POLR2E, NAA30, BOP1, RFC3, YKT6, EPG5, RPAP3, RFWD3, MRPL12, U2SURP, SRP72, UQCRH, GCN1, USPL1, MRPS9, NDUFB11, PCID2, MRPL41, HSD17B12, CENPW, ATF7, TBCB, TADA2A, CSTF3, UQCRFS1, HELQ, BRF2, LSM2, SNRNP70, SPDL1, TTC27, RBM39, EFL1, PRELID1, ZNF335, NUP205, RANGAP1, OSBP, PREB, AATF, NOL11, CHTF8, GMPS, NFYC, ARF3, AP2S1, WDR75, TRMT10C, SRP68, SAE1, SRFBP1, UMPS, ARL1, EXOC7, RUVBL2, C18orf21, RPS15A, HCFC1, CPSF6, MICOS10, SNW1, ORAI3, SCAMP4, RBM18, WDR25, ALYREF, GSPT1, PFDN2, SDHAF4, LEMD2, PSMC5, RPL31, RFC4, PPP1CC, NUCLEOLIN, MED17, LTO1, MRPS14, SEC61A1, SNAPC2, CDC6, CHERP, RPL22, POLE2, PRPF4, CCT2, PSMA4, PSMA3, RPP25L, ATP6V1F, MROH6, PDCD11, SARS2, PRIM1, CCT4, CMTR1, HCCS, VMA22, ACSL3, DNAJC11, EIF3E, PMPCA, TFG, SASS6, UNC119, FANCC, SMC1A, MRPL4, ZNHIT6, VPS29, ESF1, EXOC2, CDK6, ELP4, AAMP, RNGTT, HAUS8, THOC7, MRPL37, LAMTOR4, GEMIN8, MRPL57, SKA3, GID8, MMGT1, WASHC4, PNKP, MTIF2, KANSL3, DMAC2, NUF2, MON2, VMA21, GTPBP8, MRPS6, MED14, EIF1, GMPPB, ZMAT2, MBTPS2, PDSS1, SYS1, HARS2, TIMM44, RPS29, PPP1R11, POLR3E, MIOS, TBCD, UTP3, MED13L, TTC4, TRMT112, FOXRED1, BRF1, INTS7, SPC25, CDC27, PAPOLG, SEPHS1, MRPL40, TAF1D, NOP2, VPS36, RHPN1, PPP1R2, NUP188, STAG2, NIFK, RBM10, VMA12, CPSF4, SNRNP35, GTF3C6, RPE, KDSR, TEDC2, SUPT20H, PSME3, RPL3, DR1, EIF4E, TTF1, EIF5, PMVK, MRPS15, PUF60, TIGD3, URI1, SEPSECS, RPL12, SNRPB, TAF9, LYL1, C9orf78, COA4, EIF3K, PGGT1B, MRPS7, CTDP1, NCAPD2, MSTO1, NSMCE1, SCGB1C1, PHF23, RAN, MRPL55, ICE2, TTI1, RBM8A, FDPS, TPX2, RBX1, SLC4A7, TRAPPC11, RRP15, DNAAF10, HNRNPA2B1, POP7, PPP1CA, PPIL4, PRPF39, ELOB, KPNA6, GTF2H1, HNRNPK, RABGGTB, POLR1F, PRPF40A, COPE, SPCS3, MRPL35, STRAP, DSN1, CHMP4B, PCNX3, RPL38, PDCD5, RAD21, CENPN, NFYB, PSMD6, ATP6V1E1, RPP30, ATP5ME, RDH5, INO80C, DYNC1I2, SHARPIN, IBA57, ACIN1, OGT, PAXBP1, ZFP91, HEATR1, PIGV, VMP1, ACO2, MRPS24, PPIL2, GTF2H4, SF3B4, URB2, MRPL28, NUBP1, FIP1L1, ATP6V1G1, SF3A1, PTCD1, BUD31, PPIE, SNRPD3, TAF13, HAPSTR1, PRKRIP1, CPOX, FANCM, EAPP, NDUFC2, RPS16, CEP152, TUBB, TRMT6, ZBTB35, FBXW11, TSLIG3B, CDC42BPG, NDUFAF5, POLA1, TAF3, PFDN1, NONO, MRPS16, SEC16A, BRAT1, NUDT4, CDC5L, BDP1, URM1, TNPO1, SLC25A26, SRBD1, CEP192, SF3B3, HTATSF1, DDX56, OSGEP, VPS45, PRPF38A, RPS18, NUDCD3, PSMD7, LSG1, RPS25, TSEN34, TUBGCP5, PET117, ZBTB11, DDX47, CHAF1B, ZNF283, SAP30BP, SSBP4, UQCRQ, COQ3, GTPBP4, MBNL1, DNAJC2, HNRNPF, DDN, SKIC8, PABPC1, CAB39, UQCC2, GTF3C3, UQCRC2, EMC2, MAGOH, SGF29, MRM2, SCD, DHX8, MRPL13, MRPS18A, ATP5F1C, ANAPC5, BRIP1, RPS14, CHMP2A, SLC25A28, TRIAP1, ATP6V1A, ZNF143, NUP88, METAP1, SUPT16H, ATIC, KLF16, POP1, PARS2, YARS2, COA3, OTUD5, ASCC3, TEFM, CDC23, NOC4L, PSMA1, PUM1, ZFC3H1, KNL1, INTS15, CENPF, TRAPPC13, NSMCE4A, SCAF11, TNPO3, MED26, SAMD4B, LIN52, MRPL38, MRPS31, QRSL1, RRP36, RNASEH2A, SNAPC3, GRPEL1, RBM34, HOXC6, ATRX, TSLIG2, POLR2L, HAUS2, EXOSC6, NDUFB7, CNOT11, ISCU, RBBP5, PTAR1, EIF4G1, ELP2, YEATS2, SMG7, MIPEP, PPCDC, ATP13A1, DDX10, ISG20L2, NDUFB10, MAK16, RPP21, APEX2, PNISR, KCMF1, CHCHD4, SF3B2, HAUS3, SNU13, MTG1, NOP16, PSMD3, UBE2S, PAK1IP1, MTRFR, MOCS3, CPSF1, IMMT, TSEN2, POLR3D, PSMB1, PSMB4, GPN2, EIF4A3, ITGB5, AQR, NDUFAF3, RNF8, UTP6, NOL12, KPNB1, ANAPC10, RNF40, CNOT1, DKC1, CYFIP1, MCM6, NUFIP2, PABIR1, FCF1, EXOSC1, WDR5, RPS2, EIF2S1, SAMM50, GEMIN4, COG8, GEMIN5, UXT, CFAP298, NOC2L, RPA2, TLCD1, SNRPF, MRTO4, SMU1, PUM3, ERCC4, RPS13, EIF4B, RPP14, DDX39B, HAUS5, INTS13, BORA, EIF3L, POLR3K, TSEN54, PSMD12, RPL9, SHQ1, PCM1, KPNA4, RPL15, UFSP1, MRPS10, UBL5, RPS4X, PDRG1, RPAIN, INTS6, RPS11, TYMS, MRPS27, WASHC5, CNTROB, EXOSC7, NOL6, UTP14A, PSMB5, CCDC174, ASNS, SMARCD1, TAF12, TUBE1, UTP25, ARCN1, CIP2A, LAGE3, PSMG3, COPS6, GTF2A2, PIK3CD, HMGCS1, MRPL53, FDXR, KRR1, WDR33, GINS2, SNRNP48, PEX16, DDX46, MAD2L1BP, CEP57, ZCRB1, OXA1L, CHAMP1, UTP11, EBNA1BP2, DDX5, AIRIM, ZC3H3, TUFM, SLC25A45, FAU, CD2BP2, STN1, TBCA, MRPL34, COPG1, THAP7, RRP12, NUDT21, ERCC6L, SEC61B, NUP58, MED6, NUP153, COASY, EIF2S3, ICE1, TTK, SNRPG, UQCRC1, RBM12, PRORP, NVL, KIF14, SLC30A9, TRNT1, FAM89B, THG1L, PPP2R3C, C19orf53, PGM3, IPO9, IMP4, CSDE1, POLR2D, NOP14, PPP1R7, RBFA, TAF1C, CENATAC, CAD, ISY1, MSL1, EXOSC4, CCNH, MRPL27, CYC1, COPB1, PSMB3, AZIN1, LAS1L, NDUFB6, NOLC1, SF3A2, EMC1, IK, PARN, TOMM70, TFB2M, ORC2, AURKB, NKAP, SNUPN, CEP350, COPA, NDUFA2, DDX28, CIAO2B, UTP15, MRPL48, MFAP1, PPCS, CRCP, URB1, GATB, MRPS11, ACLY, SKIC3, ANAPC11, METTL14, RPS8, CENPQ, RPL18A, TCOF1, PSTK, MRPL46, IDH3A, RNF4, CRNKL1, TECR, SNCB, SAMHD1, XRN1, NUP107, MED9, NDUFAB1, ESS2, RPLP1, RBMX, GFM2, PSMD2, TRNAU1AP, RNF168, PRR13, WDR82, MED7, RPL7, VPS35, LSM5, MDC1, MRPL21, NDUFA11, NAA35, NXT1, RPUSD3, BLTP2, NARS1, DDX52, NAA10, BCR, NFATC2IP, COX11, ARGLU1, TSR2, NOB1, COG4, SKP2, PKM, NDC80, INTS4, POLE, SUGP1, MRPS26, SF3B5, DUSP12, DUT, RPL37A, SRRM1, PRPF8, NAA20, TLDC2, MRPL14, PRCC, SKA1, SLC35B1, TXNL4A, CDK7, RPL27, RPRD1B, MRPL11, RPS21, TARS2, TRIR, RBMX2, WDR44, MRPL32, GINS3, SNAPC5, UTP4, YRDC, XRN2, WDR70, MRE11, RHOA, FNBP4, RPP40, UVRAG, WDR18, HSPA14, DNLZ, PFAS, NOL7, EIF3A, GRWD1, MRPL39, RPS9, ABHD11, RCC1, CEBPD, RANBP3, INTS14, PSMA5, UTP18, NUP54, MRPL54, COA7, TIMM23, SPAG5, GNL2, SNRPC, GLRX5, ACTR2, RARS1, BAHD1, SLC6A17, ZNRD2, SRPRA, GTF2F2, PPAN, UTP23, SRRD, WDR43, ELP5, MED29, ACAD9, PAIP2, BCS1L, HEATR3, SF3A3, LRP10, NDUFV2, FARSB, PPWD1, DDX19A, SNRPE, RPL10A, TUBD1, NUP155, LENG1, SRPRB, ARL2, UBA1, TRAPPC8, HAUS4, FTSJ3, RPS6KB1, PSMA7, EIF4A1, DCTN3, RBM28, RPL13A, YBEY, ZNF408, NOP9, ENOPH1, TAF1B, RPF1, ZNF574, ETF1, SON, LUC7L3, CLTC, PGD, KIN, TMED2, INTS3, TRAPPC3, IARS1, NELFA, MRPL20, SCAF1, RPL18, RCC1L, CARNMT1, RPL19, NDUFAF1, METTL1, TMEM41B, CARS1, INTS5, SDAD1, ZNHIT2, SFPQ, MED31, DHX15, FAM50A, SF1, CDC40, GTF3C1, RRAGA, ZNHIT3, EXOSC5, CDC16, ZNF407, ERH, TSR1, TRIP13, NOP58, TAF5L, DOLPP1, RPN1, LRR1, MRPL42, LSM10, RRP1, CBFA2T3, NPM3, NOSIP, NAPG, EXOSC10, OIP5, PPP6R3, B3GNT2, ZNF236, SYT15, ZNF622, ZRSR2, EEFSEC, ZC3H18, ABT1, SENP6, GPI, BTAF1, CEBPE, COX10, ATXN2L, POLR3C, SSU72, PDCL, PMF1, BOD1L1, SARNP, GPN3, GUK1, EIF5B, RPS20, NKAPD1, POP5, CEP85, SCAP, TP53RK, CCT6A, EXOC5, TXNDC17, BET1, PGRMC2, TICRR, LIPT1, NOL10, MRPL15, MCM7, NOP56, WDHD1, GAPDH, GTF2F1, NDUFA1, RPL14, SLBP, MED27, POLR2B, RBM48, TCP1, NCOA2, ACBD4, ATP5F1D, GTPBP10, SRCAP, LARS2, SNRNP40, RPF2, NCAPG, COX5A, SRP19, IER2, BRIX1, RRM1, MCM2, NDUFA6, MMS19, ZCCHC14, CCNK, PRELID3B, ATP6AP2, MPHOSPH10, XRCC6, LTV1, COL9A3, HSD17B10, SLF2, COQ5, SYF2, RAD51AP1, MRPS12, FASTKD4, COPZ1, SREK1, RNF113A, ZBED2, CDT1, PSMG4, STT3A, TTC1, POLR1H, PDCD7, YEATS4, MRPL24, BUD13, ORC5, ING5, NMD3, LYRM4, SIPA1, DTX4, CLPB, SLC7A6OS, ELP6, ZBTB2, THAP12, YTHDC1, ANLN, POLR2G, EEF1G, RPL8, RBM19, NSA2, UBE2T, HJURP, MPHOSPH8, MRPL43, RPL27A, SURF6, RBM14, ALG13, RRP7A, CSTF1, CEBPZ, ING3, CTU1, PPA2, U2AF2, NAF1, SCYL1, ERAL1, MRPL10, RCL1, CDC37, DHX38, NSMCE3, LENG8, RPS15, NR2C2AP, PPA1, SRRM2, INTS8, PI4KB, MRPS34, WDR74, TUBA1B, TBL3, RPUSD4, PKMYT1, ELMO2
Column: 41525_2019_81_MOESM2_ESM.xlsx-S2_cell_ess_mouse_nonlethal-gene
Caption: Supplementary Table 1

Genes (380): SPTAN1, KCNK5, INTS6, ZNF335, GLRA1, GRID2, ARFGEF2, GLMN, KAT6B, CCDC40, EIF2S1, OPA3, DMD, AURKB, AZIN1, UBE2L3, KCNQ3, LNPK, TUT4, DHRS7B, MTAP, G2E3, TRNAU1AP, ACO1, ASIP, RANGAP1, BCKDK, TNRC6A, CHD2, TENM4, EDARADD, FBL, OPHN1, PPHLN1, CIC, EFNB3, HTR2C, IFT52, LBR, CCNK, COL4A1, PHF5A, HSD17B12, HMX1, POLR1B, AQP11, ACTR3, FMNL1, RNF7, TIMM23, PLAGL1, ZFAND5, SGCD, FAM20A, BCOR, NCAM1, MEFV, FGG, WNT7A, LAMB1, AP3B1, CCDC174, DZIP1, RBM19, SFN, OSTM1, RUVBL2, TTBK2, PAN2, SYF2, GALC, RTL1, GPI, RELN, MAP3K8, MCM6, PAK1IP1, SPINT2, HERC2, MEST, TTC7A, SPTB, TNRC6B, SF1, SHROOM3, RBM39, TENT5A, ATOH8, PAX1, KCNJ6, PGAP1, CPVL, HSPD1, ATRX, GGA3, LMAN1, ZNF48, SREBF2, BMP5, TMED2, UBE3B, TASOR, COL11A1, GEMIN4, KCNQ5, LARGE1, GIGYF2, PUM1, NIP7, MOSPD3, SLC30A4, UQCRFS1, CRPPA, DSCAML1, PRKDC, CDK5RAP2, PPP2R5D, GAPDH, RERE, BCAT2, NLRP3, TRIP11, COL27A1, RIPK3, CHRNA4, CLPP, RLIM, CSRNP1, ALG5, VAMP1, MCM2, KIF16B, TRIOBP, SMPD3, FSHR, ARHGEF18, SMCHD1, SLC4A7, VSX2, KCMF1, SLC35A1, SLC6A3, RAD21, RPS20, LIPI, KRT4, MED31, MCM9, DEGS1, ARRDC3, SOD1, B4GALT5, CACNA2D2, SUPT20H, GUSB, EPC1, PTP4A1, DSG4, RFX1, HYDIN, SEC24B, TSHZ2, INPP4A, RNF4, WDR35, SHMT2, IFIH1, AP3D1, CHRNA7, PNKP, KPNB1, HPS1, DDX21, PLEKHA1, NAF1, TNRC6C, ZFP42, KCNN2, MCM7, CIMAP3, TBX10, PPP1R13L, NUBP1, NDUFA5, NDRG3, HCN2, GRB10, TMEM231, OTULIN, MED30, KDF1, RMI1, BICRAL, NMNAT2, GTF3C1, SH3PXD2B, USO1, NDUFV2, CEP41, MPI, SPTA1, EBP, MITF, LTN1, ADRM1, RPL38, MFSD12, MAP3K11, CHCHD3, MCOLN3, TYRP1, CMTM7, LPCAT1, STRAP, SUCO, ANK1, HAUS3, DAB1, COP1, RRM1, CYFIP1, TYR, LEMD2, ZIC4, NEK1, CACNA1A, BRK1, POLE, PTPN6, CD274, CSF1, NUP155, IGF2, PEX14, RPL27A, SNRPN, FREM1, CHMP4B, DND1, JADE1, WDR48, PPP1R2, UGDH, MEX3C, CST6, CCT3, VPS35, OXSR1, FMN1, ROR1, TCIRG1, MYL7, COPS6, MCM5, LPIN1, AEBP2, TET2, SLK, AGPS, TOMM5, ITSN1, GNPTAB, ATP8A2, UNC45B, CASP8AP2, NCALD, IPO9, ATG4B, TCOF1, TUBB2B, INVS, PHACTR4, HR, AMT, FUZ, OGA, NCF4, AATF, NSRP1, MRE11, SENP6, PFDN2, H3-3A, RBX1, GGA1, KMT2D, DNAJB6, MTERF1, BNC2, TERF2IP, ATOX1, PHF13, MYO1E, MAGOH, PKM, HDHD2, TANC2, JARID2, IFT54, PFAS, PGM3, KNL1, VPS26A, TNPO3, OCA2, ITPK1, IRF6, LMX1A, RANBP9, TAPT1, MTF2, ATP7A, ALK, SFPQ, COL1A2, RND3, DDC, ZMYM2, NACA, NSDHL, LEMD3, SLC6A4, MSI2, DZIP1L, SNX5, SPNS1, KIF14, ALG13, PEG10, ODF2, TAX1BP1, LTBP3, CRB1, ACLY, NGLY1, AMBRA1, RPS7, ARL13B, DZIP3, PLP1, ASXL2, PMP22, RRAGA, MGRN1, SCN8A, CYS1, PEX10, DNAI1, SZT2, BPNT2, IKZF1, SLC25A26, PPP1R10, INS, TPX2, PSMD7, SCHIP1, MECP2, CLEC16A, ATAD5, NELL1, TBXT, CDK7, DAPK3, RPLP1, TMEM14C, HSP90AB1, TUBB3, PNP, DYNC2H1, ERCC4, SIL1, FREM2, TRIP13, TBC1D14, NOP2, PEG3, MOV10, SF3A1, DNAJC24
Column: 41525_2019_81_MOESM2_ESM.xlsx-S4_extra_mouselethalgenes-gene
Caption: Supplementary Table 1

Paper: PMC6465277
